Paper: PMC3638713 (part 19 of 31)
Gene lists read by software from the paper's tables and supplementary files (Rummagene). Names were converted to human gene symbols, whatever the organism studied; row order is not kept.

Column: OTT-6-447-S4.xml.xls-t-test_p-value_threshold_0_01-Unnamed_162
Caption: Health. The fold changes of genes that were upregulated in cancer are also reported (**Supplementary Table 4**)  The fold change of genes that were upregulated in cancer
Genes (555): CTSA, MCM4, RIPK2, RAE1, CCR1, ENAH, TMEM51, NAMPT, GATAD2A, SLBP, NOP16, NUP205, ETNK1, COLGALT1, EMC8, UBE2G1, MMP3, TIMP1, LCP1, OGFRL1, CCT6A, IFITM3, PIGL, SNAPC2, FAF2, CLEC7A, SH3GL1, DCBLD2, VASP, LILRA6, LYPD1, PDSS1, ADAM19, LY96, GNAI2, NR2C2, CSNK2A1, GNG4, NUDT4, SMC1A, RGS1, N4BP1, LMNB2, HNRNPD, HEATR3, NPAS2, DFFA, LGALS1, PSG6, BOP1, UBFD1, ATAD2, TNFRSF10B, SH3BGRL3, EHBP1L1, RHOC, PGAP6, CSF1R, COL1A2, ACTL6A, PAICS, HLA-DPA1, GRK3, ACAN, LNPEP, NUP85, LCP2, TDP1, EHD2, KCTD17, MEF2A, CCT7, CD84, NOD2, RAB7A, LPAR4, ARRB2, BIRC5, DCAF15, AIM2, TNFRSF21, KIF20A, COL3A1, SRGN, MAP2K1, TGFB1, USP5, ABCE1, INTS13, PMM2, WAS, TAP2, TSPO, TLE3, MGAT2, PLP2, KRAS, RFC5, GPR161, SLC38A2, MTMR11, SHOX2, RNF126, MARCKS, SKP2, SRP72, SLC6A1, UBAP2L, GNGT1, TULP2, IL7R, NUSAP1, PTBP3, JMJD6, QKI, CYTH4, DUSP4, XCR1, E2F8, MTFR1, GPSM2, ASF1B, EVI2A, NTAQ1, PAFAH1B1, E2F3, NIP7, DAZ1, SLC52A2, MRPL15, MOB1A, FGF5, CTPS1, THRA, ANXA2, PICALM, ERAP1, SLC17A7, UTP20, CACNB1, EIF4EBP1, TOP2A, NR1D1, PGM1, EDEM1, BTN3A1, AURKB, VCAN, LASP1, STIP1, DDX21, UBE2C, POGLUT2, FAM216A, TYMS, TGFBI, LAPTM4B, RACGAP1, COMMD9, ADAM9, AASDHPPT, CCT2, SLC1A3, CENPF, PSMC3IP, MAZ, UBE2V1, NIBAN1, PPAT, SP140L, DPYD, USP15, SRSF6, GMFB, BUB1B, ITGB2, PDS5A, CDC20, NOC2L, H4C13, SHMT2, GGH, MTHFD2, HLA-DQB1, MAD2L1, SSTR2, NUDT4B, WNK1, GINS2, HTR2A, SLC16A1, SMC4, LAMP2, MPL, PPP1R14B, CENPE, S100A11, PDE4DIP, RHBDF2, NPL, IFI16, CYP2C9, RANGAP1, RTCA, ACTN1, CD33, CHSY1, SRD5A1, UAP1, CLEC2B, CSNK1D, CD163, TAX1BP3, KNTC1, PSMD7, RAD51AP1, HTR2C, LMNB1, S100A3, SLC25A22, RAB22A, HLA-DRB1, YBX3, ABCA1, XAF1, SPEG, RAP2B, AP3S1, CTDNEP1, KIF15, AIF1, LY6E, CD209, BTN3A2, CFL1, YWHAQ, NRAS, MRPL42, STMN1, EGFR, GPR176, GAR1, ENO1, RUVBL1, CEP76, PTGER4, CASP3, BIN2, ORC6, RHOG, GLS, GLIPR1, ABR, MEX3D, PEX14, MVP, CRLF3, NNMT, CLEC4A, HOXA10, BOLA2, TPP1, SPATS2L, TLR2, CMKLR1, COPS3, MDK, CDYL, COL5A2, FUT4, STK17A, ZNF365, IGF2BP3, DAZ2, NUP155, ARL4C, DNM1L, TSR1, B4GALT5, EIF5B, CDC42EP3, ARF6, CHEK1, PCNA, DCUN1D4, DTL, ADGRE2, POLR2E, TBK1, HLA-DRB4, AUNIP, YTHDF2, NOP56, ABCF2, ARHGDIA, ACTB, SCRIB, UTP11, UBE2K, PLEKHF1, SCHIP1, NT5E, SNX7, SLAMF8, KIF18A, GTPBP4, RAP1GDS1, KPNA1, DAZ4, GAPDH, NPC1, HLA-DRB3, KIF14, BACE2, TUBB2A, IFITM2, DR1, ARFGAP1, TCP11L1, CSF2RB, CSDC2, CISH, MS4A6A, DCK, RND3, CKAP5, STK38, PFKFB3, UCK2, CD300A, CAND1, NCF2, MRPS12, CPA2, GNA13, ESYT1, NKRF, NOL11, CD14, POSTN, SLC25A24, SLC4A7, DAZ3, PKMYT1, MFSD12, CORO1C, SUB1, MCAM, POLD3, PSMA7, RAN, CLIC4, TBC1D9, CDCA8, RRM1, ARHGAP11A, PEDS1-UBE2V1, GNAI3, PWP1, PLD1, CAVIN3, KLK10, PFN1, RALA, TPM4, ACTR2, RTRAF, MPZL1, TRAF5, TAGLN2, ERO1A, RBM12, FN1, DDX11, CCT5, CDCP1, CKAP2, MAP7D1, ASCC3, TAAR2, QPRT, WASHC4, MKI67, RUNX1, S100A10, PHLDA2, LPCAT1, GSPT1, CBX5, BRIX1, PSMD13, CAP1, FCGR2A, C11orf24, TMSB10, RRM2, PIAS3, NTAN1, ARPC2, CCNF, TRIP13, MCM2, PDK3, DDX39A, ACOT7, STIL, KPNB1, PAK2, CDC25C, TNFRSF1A, ZYX, PSTPIP1, CHST11, DOK3, B4GALT2, MS4A4A, SLC26A2, SLC1A5, SP100, PPAN, TUBB3, MRPL3, MAN2B1, DNM2, NEK2, AHSA1, ABHD2, WDHD1, APAF1, GPR85, LDHA, C5AR1, ZWILCH, BICD1, SERPINB4, MRTO4, ACOX3, DNMT1, MCM5, SLC16A3, LAPTM5, CAPZA1, CSK, RNASE6, KPNA2, TMSB4X, XPOT, CCL13, RRP15, LYPLA1, TREM2, CHAF1A, ADISSP, PLK4, HLA-DRB5, PANX1, DPY30, MELK, CCNA2, GPR4, RSU1, FXYD5, FEN1, FCGR2C, TTK, APOE, SFXN3, APOBEC3F, CYBB, RECQL, SF3B3, ITGA4, SLA, HCK, RRAGC, BOLA2B, MAP3K3, BET1, PDGFA, PAK1IP1, KIF2A, HSP90AA1, KLC1, CBX3, OR2H2, TUBB, SIRPA, RIMS3, TMPO, LDLR, DLGAP5, PAX4, BAZ1A, TWF2, DZIP1, DAGLA, SQLE, TAS2R4, TNFSF10, PRC1, PPIA, TPX2, ACTR3, PPRC1, THTPA, CPOX, MYO5A, TNFAIP6, BMP2K, SHCBP1, NCOR2, IQCJ-SCHIP1, PLAU, TRD, SLC36A1, DVL3, BTN3A3, CIT, TCF3, COMT, ASPM, BFAR, MRC1, TOPBP1, SIRT6, POLE2, XRCC4, DSE, SIAH2, RAC2, UBE2N, RANBP1, MCM7, MEMO1, ENTPD7, ATG7, LEFTY2, BAIAP2, RAP2C, KCTD5, TBC1D10B, CASP2, OSBPL11, FLNA, PMAIP1, CDCA4, YARS1, HELLS, ABL2, LRFN4, EIF4A1, AMPD3, CCDC86, POLR3D, IRAK1

Column: OTT-6-447-S4.xml.xls-t-test_p-value_threshold_0_01-Unnamed_164
Caption: Health. The fold changes of genes that were upregulated in cancer are also reported (**Supplementary Table 4**)  The fold change of genes that were upregulated in cancer
Genes (1712): E2F2, HCAR3, TUBB2A, KCNS1, RSRC1, DNAJA4, EXOSC10, RPA2, SERPINB2, HNRNPA2B1, OPA1, IMMP1L, R3HDM1, GSTCD, ZCCHC8, TNPO1, DBF4, EDEM1, B3GNT5, RPRD1A, TTC4, FHDC1, CSE1L, COA8, NOM1, UTP6, SRSF3, H2AC7, SFN, CCNA2, IQCB1, MRPL57, CCNE1, TMEM160, CTPS1, ZFR2, INA, CDC7, ESPNL, DHX15, CIAPIN1, GNL2, ORC1, DOT1L, DNAJC21, NLN, EIF3J, PPP4R3A, RRM1, FANCD2, ABCE1, HSPA4L, GFM1, ATP1A1, CBX3, BPTF, ALDOA, FCF1, FZD6, ILF2, PNP, CCT6A, C9orf78, MOB1A, CDC6, NUP107, KLRG2, MACO1, FERRY3, TRIM59, RIN2, CCNE2, ADAM10, VTA1, GINS4, KCNK6, POLQ, ACTR3, CEP250, RPF1, PDE12, TMA16, UBE2A, HNRNPF, ACOT7, HAUS5, DUSP12, NUP133, AP4E1, UTP11, MORC4, EPHX3, GABRQ, MTHFD2, SOWAHC, ULBP2, ATP13A3, CENPQ, SCYL2, RMI1, PPP1R14C, TEX10, TYMS, HELZ2, STRBP, VEGFA, PCNT, PDCL3, MTM1, CSNK1A1, PLEKHF2, SRP19, NUSAP1, EXOC5, BTG3, DDX46, GPR157, RNF19B, PAXIP1, CENPO, DEPDC1B, CDC25C, HDAC2, BMAL2, PSMB2, CHFR, KIF18A, CEP350, TPX2, CXADR, GLMN, TMEM69, RNGTT, TAF2, RNASEH2A, PLS3, TUBGCP3, CENPM, TCERG1, CDCA2, PRDM2, SLC71A2, DCUN1D1, MED8, E2F7, HNRNPA3, SFMBT2, SYCP2, COMMD2, DENR, GAS2L3, PHF6, CEP70, TUSC3, PTMA, ADGRL2, SLC25A40, CD24, RAD51, CYP24A1, EXO1, GLRX2, TDG, LEO1, KLHL35, CCP110, IARS1, EWSR1, NUP188, RPRD1B, ETS2, TIPE1, UBAP2L, RAC1, CSPG5, NETO2, WDR47, ARHGAP11A, GPR87, PTGES3, CNOT10, GRHL2, BLTP3A, GPR82, STAG1, MTF2, GPSM2, TOP6BL, SS18L1, NUP43, PRPF38B, VPS37A, IGLL1, UBE2B, ZNF687, NCBP1, SSRP1, RASSF10, DBI, POLR3B, NOCT, BRMS1L, NCAPG, PLCG1, PUM2, POLE2, PRPS2, METTL4, FIP1L1, TACC3, MED27, ENSA, SLC35E1, LY6K, AIG1, ODF2, CDK1, OVOL2, OXNAD1, SMCHD1, GRK6, CTR9, UNG, HSP90AA1, PASK, SLC5A3, BLZF1, CDC45, HTATSF1, HNRNPR, LEF1, MRE11, IKZF1, ZWINT, AK2, MAD2L1, RALGPS2, DESI2, LZIC, KLK5, S100A11, UCHL5, KTI12, CLSPN, PTTG1, POLR3F, CEP57, MARCKS, OSBPL3, MNS1, KLF3, HJURP, SCAI, TMCC1, SANBR, INTS7, NUP155, MTFR2, PIF1, FANCE, ANKRD13D, MCM4, TRIM58, ELAVL2, SH2D2A, ARMC1, C9orf85, SAP30, SNRPD1, MCM8, RNF34, KIF1B, SYNJ1, SLFN13, MSH5, TUBB1, MAPRE1, ORC3, SNRNP40, HERC5, CEP72, THOC2, PI4K2A, NAA50, UBE2G1, SPTLC1, SSX2IP, C6orf141, SQLE, PI4K2B, SCNM1, MSH3, HSBP1, WRAP73, SACK1D, AMPD3, AGO2, KIF2C, NOP2, INTS13, KLHL21, RASL11B, TTC13, CACYBP, LDLRAP1, MED4, CMC2, PAXBP1, CPSF3, PSPC1, TNFRSF10A, GPX2, RNMT, MPLKIP, RINT1, C4orf46, WNT2B, RFC3, STK26, ATP8B1, DSC3, ZNF83, SBK1, HIF1A, TMEM209, MYCBP, NUDT1, CFAP119, UHRF1, RBM15, DEK, SIPA1L3, MYO19, SSU72, DYNC1LI1, AAK1, MIER1, EDRF1, PRPF4, POLD3, ZNF600, TMEM250, HNRNPU, ZNG1F, USP1, CPAP, UBR7, KRAS, XIAP, PPP1CB, LIMD1, WBP11, RSRC2, FBXO22, PDCD10, KSR1, MCM2, UBE2I, IER5, CENPU, ACP1, NEK4, UBE2V2, KIF16B, USP37, TNFRSF6B, IFI16, AURKB, FNIP1, C21orf91, RDH13, GART, PRDX1, MYO1E, IL36G, ATP2A2, DDIAS, TCP11, ADAM17, DSTN, CPSF6, SMARCC1, CFAP251, AP1S2, PAQR4, EBNA1BP2, HNRNPH1, TOMM5, CDK2, SERBP1, PA2G4, NOL7, HIVEP3, DAZ1, PLA2G3, HPSE, MYBL2, HIRIP3, BCCIP, SMC3, RNF114, TPRKB, KPNB1, ZFAND6, TMOD3, MARVELD2, SPC25, CHAF1A, PIGW, NEDD1, KNL1, SMARCA4, MELK, PFDN4, NTMT1, GTF2B, POLR1F, MGME1, TRAPPC13, SNX5, KAZN, C1orf116, MSH6, JPT1, C18orf54, ELF3, EIF5B, MAGOH, CENPA, XRCC4, HAUS2, PSMD1, DSCC1, H2AZ1, TSPAN13, SUZ12, FIGNL1, ACYP1, CELSR3, RUMY3, PDS5A, CEBPG, TMEM14A, TBC1D15, SGO2, SRSF11, RTEL1, RASEF, HAUS1, SS18, IRF6, SRSF2, TUT4, TCF7, MACROH2A1, TWF1, PGM2, N4BP1, ACAP2, RAB10, QSER1, ELOC, ZNF770, PLK1, LTN1, SGO1, PRDM1, DPM1, WEE1, ACTL6A, UBE3C, JOSD1, TPM3, DSN1, PCNA, SPRR1B, KDM3A, RUVBL1, PRPSAP2, HIGD1A, ATAD3A, UBE2C, EPHA2, RAB22A, ZNF713, TNFSF8, SH2D4A, EPCAM, RRM2, RBM34, H3C4, BAG6, MBD4, FAIM, RAB3IP, ENOSF1, MTFP1, NUF2, POLA2, HNRNPK, BLM, SKA3, DTYMK, STRN, RAB21, IPPK, WDHD1, SRF, CKAP2L, STK17A, DCLRE1B, TTF1, NRM, LUC7L3, ELL2, LIG1, SLC71A1, SPIN4, CARNMT1, ZNF738, USP15, EIF4A3, ADNP2, MORC3, XRN1, ELAVL1, PAFAH1B1, CDC40, SMC5, RBBP7, POLR1G, TOP2A, PPP4R1, NDUFAF6, SLC12A3, HAUS8, MCMBP, TPD52, CEP55, MPHOSPH6, RPL39L, SS18L2, CNOT9, STEAP4, DKC1, TGFA, CHML, ZC3H7B, RPA3, DSC2, GMNN, RBBP6, BCL2L10, MXD1, RAPH1, RBBP8, DPH3, ATG3, ABHD17C, GLRX3, ZNG1B, CMPK1, PARPBP, SRSF10, DCAF13, KIF2A, GRK1, ITSN1, FANCG, NIFK, CCDC117, DNAJB6, DEUP1, YY1, DSG3, ENDOG, RRAGC, OMA1, TMPRSS4, OXCT2, PMF1, DIAPH1, VCPKMT, AGL, TBC1D7, RNF122, CLCN5, TDRKH, MTBP, CCNL1, MYD88, TIMM21, NUP160, FOXM1, DAZAP1, MTO1, EDDM3A, TTC9, CDCA4, TMEM165, LAPTM4B, GPCPD1, ANKEF1, NCOA3, PTAFR, SAPCD2, CCL20, PGF, TBCCD1, NUDT15, FPGT, ATP23, USP22, NIPBL, CLIP1, PGK1, RCCD1, ATAD2, NEURL1B, RB1, FABP5, CDC73, MEAK7, OR5P3, GTPBP4, OCLN, HMGN2, CDC25A, SLC35A3, CRNKL1, MRPL9, CYP27B1, FANCL, CHAF1B, BMP7, H2AZ2, LRRC57, PAICS, SELL, PLEKHG4, NFYC, DIAPH3, EIF2S1, SKA2, SNRPB, CDKN2C, FANCB, RIMS3, CEP152, KPNA2, SNRPB2, ABCF2, CABLES2, TPGS2, DAZ2, SLF1, EXOSC8, STEEP1, STOX1, F2RL1, CHMP5, PTBP3, CNTRL, LACTB2, NRIP3, RBBP5, ZNF217, TSEN34, DLGAP4, PRKCA, MCM3, SRP9, FBXO46, IER2, PSMD11, PRPS1, ZNF146, GMEB1, HACD3, DUT, MFHAS1, BUB3, CCDC150, DDX55, UBL4A, UHRF2, CCDC138, GPATCH4, SCLY, RAD51C, SRSF1, TUBG1, PRIM1, CRLF3, G3BP1, HNRNPH2, DIABLO, ITGB3BP, PCSK9, YPEL1, TP53RK, BRCC3, PABPC1L, PUM1, HMGN1, RPA1, ICMT, CARHSP1, CISD2, RAB40C, CAPZA1, ZBTB43, TAF4, GALNT6, POLH, HBA2, RHNO1, VPS13D, MITD1, MLH1, RBL1, RBM33, ZSCAN20, CBX5, RANBP9, CCDC177, PAK6, GTSE1, PSRC1, TRMT10C, HNRNPM, JUP, EZH2, BAX, DPY30, EXPH5, RPAP3, CAMK2N2, DNAJC13, MYBL1, GALE, KTN1, ARIH2, DYNC2I2, RAN, SMIM12, E2F8, KIF21A, GPN3, DNAJC9, HDAC1, KLF5, PITPNB, RAMAC, ERI2, KRR1, UBALD2, LIN7C, CSTF2, MRPL51, PKMYT1, AUNIP, APOBEC3A, LYPLA2, PDS5B, TASOR, MRPS17, AFG2A, RPS6KA5, MTAP, NUP62CL, PHACTR4, RFC5, TSEN54, SH3TC2, GNA15, PRKDC, KRT80, SYNGR3, PARD6B, PLPP2, NUDT21, FOSL2, DDX20, TCF19, BCL2L11, KLHDC7B, MDM2, TLE4, HNRNPAB, SERP1, TIPRL, CKLF, USP48, TRMT13, HLTF, H2AX, RAE1, RASSF5, MPZL2, TARDBP, RTN4IP1, HOOK1, POC1A, IFT25, CDS1, CEP85, MED30, NWD2, HNRNPC, NFATC2IP, SLC35D4, CDCA5, DEDD2, NUP205, OXSR1, MAP3K9, ATAD2B, SDCBP2, UPF3B, PRPF38A, PUM3, ATP6V0A2, VRK2, LARS1, DCPS, PIGK, PHF19, CDC42, MLF1, ITPR3, DNMT1, TIPIN, DDX39A, MIMS1, TOMM34, CYCS, ZCCHC10, UCK2, MRPL39, AP1G1, SOCS4, SEC23B, WDR27, HCCS, NFX1, TRIM73, U2SURP, DEFB103B, MRM2, EIF1AX, FLVCR1, OR2L13, SFI1, TIA1, PPIL1, TRMT6, NCAPD2, POP5, PRAG1, ENAH, LHX9, BTF3L4, TET3, TICRR, FBXL20, SET, ERBIN, MFN1, CSTF1, DEPDC1, CDC25B, NRBF2, RBM22, NASP, GALK1, ZGRF1, NAA35, FXR2, STRAP, ARL5B, SPAST, AGPAT5, CARMIL1, HSPA4, GGH, CDC42SE1, RELCH, ZNF644, ITCH, MEAF6, USP24, PSMD9, AMMECR1, SHMT2, NUP98, NEMP1, NRAS, NSD2, TOR1B, DNMT3B, LYPLA1, KIF14, YTHDF1, DLX2, PPP1R15B, EZR, TUBD1, SRSF9, HOOK3, G2E3, CAMTA1, UBE2T, PITPNM3, RAD18, DNTTIP2, TACSTD2, ADIPOR1, FEN1, HMGB2, CHDH, WNK3, CKS2, DUOXA1, MACF1, RTTN, CDK4, ITSN2, ATP11B, ASNSD1, TPR, SASS6, RAB28, IFFO2, SHCBP1, MTRFR, CPSF2, CENPI, BUB1, GINS2, HNRNPH3, CSAD, PDE8A, RBM39, KIF20A, NDC1, LRRCC1, SCAF11, RFXAP, CHCT1, ARPC5, NVL, DIS3, FUT1, LIN52, PRELID3B, TSHB, CMSS1, TJP2, S100PBP, MPHOSPH9, PRR11, EIF6, MND1, TRIP13, DDX3X, NAV2, LMNB1, CDT1, TTC22, LBR, VRK1, VBP1, NUP153, PRIM2, POLE3, NSD3, EED, SLC38A1, NDE1, SAMD1, SMYD4, COA6, GMCL1, MAP3K5, C9orf40, TDP1, RAB35, AURKA, TCHP, ANLN, SUPT16H, FCMR, VPS4B, CNFN, BROX, SLC2A1, SMARCA5, STRIP2, DAB1, POLE4, RCOR1, TRIM33, STMN1, FANCI, MAGI3, PIGN, NTPCR, RNF138, SMAD2, TRIM16, CD47, SPRR2B, KPNA4, ADRA1B, RHBDL2, MRPL50, CKS1B, RNF144B, PPP2R2C, ZNG1E, KIF23, ANKLE2, UBA2, EIF2S2, TAF11, MTHFD1, RBM41, WARS2, NGDN, MRTO4, ASB2, WNT16, GLO1, MCUB, PDE7A, RIBC2, CBFB, MASTL, CMC1, GLE1, HAT1, GTF2H3, WDR33, TMEM135, SNX16, METTL18, RANBP1, MAP3K20, NUP35, STAG2, SMC2, GON7, CCDC59, SETX, NOL9, RFC4, ERICH1, C1orf52, ESCO2, AKAP17A, KIF5B, LIMK2, CD58, WRAP53, TAF1A, RNF168, COA7, DNASE1, WDR76, SLC7A11, SAE1, ARAP2, FBXO45, KIR2DL5A, GNAI1, VPS13A, RBM28, PPIL6, HPDL, TMEM50A, CHTOP, LARP4, GAREM1, CDCA8, SLC25A37, C1orf174, ATMIN, MAPK1IP1L, CHAC1, GINS3, PSMD12, EIF4G2, OR5L2, LCMT2, ZWILCH, PTPN2, MIS18BP1, PRSS2, MZT1, GMIP, PCLAF, EML5, LUC7L2, FASTKD4, CEP43, CGAS, FMR1, APPL1, GNAI3, KIFC1, DERA, RNF141, DCP2, RAD54B, ABCB10, MCM5, GPR137C, B3GALNT1, SMU1, NUDT5, KIF22, DTL, MYLK, ORC6, SDR9C7, PPM1D, SPAG5, KDM2B, ALYREF, EIF4E2, CKAP2, ZNF765, KDM7A, RCC1, SFPQ, TROAP, CSTF3, TIGAR, TMPO, MRPL47, NAA20, FEM1B, BAIAP2L1, NOL8, RACGAP1, RRP15, ARK2N, KIF4A, ZNF207, HPRT1, CSPP1, MAPK6, RAP2B, PSMD7, TUT7, CDK5R1, CCT2, MSH2, SFXN1, HBD, ADNP, MED21, RNF11, EHBP1L1, SEH1L, PIK3R4, KLHL7, STYK1, AP3M2, NXT1, PIGA, DEFB103A, TOP1, PABIR2, DOP1A, NUP214, PHIP, TRAPPC3, WDR4, YARS1, SKP2, EXOSC3, PODXL2, ANP32B, CDKN3, RNF152, IDH3A, SARNP, ECT2, RRP7A, SEC61G, NCAPH, EML4, MFAP1, MMD, DMC1, MKI67, ZNF473, BOLA2, CCDC34, E2F1, EAF1, USP32, PIGX, NEDD4, MYO10, KLHL17, RLF, GEN1, CAND1, RUMY2, CENPE, H3-3A, VPS50, TGS1, RUMY4, RC3H2, ARHGEF18, POLR2H, MAPK13, ZNF672, USP30, SLC4A1AP, LDHA, JMJD6, RPAP2, ENY2, PM20D2, NDC80, NCAPD3, RAD54L, DNAJC2, TEX30, YEATS4, PLOD2, LAGE3, FAM111B, TPI1, NME1, CRIPT, KIF15, SPDL1, SNRPG, TMEM54, USP14, TUBB, FOXRED2, NOTCH2, ADSS2, H2AC15, GMPS, CBX2, VDAC3, NFATC3, IMPACT, RUMY1, NFYB, PPP2R2A, SELE, IL36RN, PLAA, RIOK3, ATP1B3, AJUBA, THOC3, TMC8, KIF20B, BDP1, CDC20, U2AF1, SMC1A, CNOT6, LRR1, RMI2, RFC2, CEP97, MCM10, PREP, CCDC77, DCLRE1A, FAM43A, FKBPL, GAPVD1, CIP2A, TYMP, SNRPA1, SNRPD3, MAL2, FAM217B, ANKRD13C, NADK2, IFT80, PSMC2, PAFAH1B3, UBR4, PPIH, FAM241B, GRHL3, PARP2, ST3GAL6, EXOSC2, KLK10, LINS1, INO80C, PTPN18, HAUS6, HMMR, MTERF3, U2AF2, CASP8AP2, TFB2M, DIP2B, DCLRE1C, GORAB, TEFM, BOLA2B, DDX27, PFDN2, MED18, SLC25A28, COX20, NEK2, TTF2, MCM7, RHEB, HENMT1, ASF1B, ZNF326, CCNB2, MCPH1, LRRC42, SAXO6, IGSF3, RABL6, SKA1, MESP2, SYNCRIP, CEP44, TAF12, NUDCD1, STIL, TEAD4, YES1, AEBP2, SCML4, LPAR3, LCE3D, DLG1, TMEM80, CCHCR1, MAFB, ATR, PRDM15, H1-6, SIAH1, DLGAP5, RIF1, F11R, MED20, KCTD5, SZRD1, KCTD11, CENPN, GJB6, KNTC1, SESN2, RBM8A, LTB4R, DCBLD2, ESF1, ASPM, BICD2, BSPRY, ZZZ3, IQGAP3, NPEPPS, RBAK, ZNF700, RAD51AP1, CASK, SLC38A2, HRH3, CSRP2, IGSF9, CEP20, CHAC2, ASF1A, SMG1, SV2B, NUP58, FANCA, ARHGEF16, EME1, PBK, UGCG, RGR, GSTP1, PDK1, CIAO2A, SLC36A4, TIMCC, PDIK1L, PTGR1, NFKBIZ, MON1B, GSPT1, KIR2DL4, POLR3G, CCDC15, DDX18, LSM5, PCED1A, SNRNP48, SUV39H2, FBXO28, SPRR1A, LYNX1, TOPBP1, XPO1, ACBD3, SLBP, NOP58, UMPS, EIF4G3, TP63, NOP56, LRP8, MGA, IFNE, TRMT5, ISG20L2, SIRPG, DDX23, PLK4, MROH1, CENPL, OVOL1, WSB2, ESPL1, CAAP1, RBBP4, PFDN6, TRA2B, APOBEC3B, BEND3, SELENOK, MROH7, GOLGA8A, RAB26, TRIM45, BAZ1A, NR2C2AP, TTLL5, CDKN2A, UBXN2A, ZDHHC23, INTS8, CALM1, TIMELESS, SLC28A3, LRRC8A, ANP32E, TPST2, BIRC5, SENP5, ARPC5L, ESYT3, UBE2S, VPS45, CDC23, DAZ4, ERCC6L, CDKN2B, ETF1, EIF4EBP1, CNOT7, QKI, OIP5, MIS18A, CEP83, HMGXB4, TMEM161B, RECQL4, NOL11, PRKCI, PAWR, VHL, PRC1, CASP2, STRN3, ZNF750, NUP50, NPAT, FANCC, CENPW, CEBPB, NAP1L4, HBA1, SNRPF, CCT5, MED6, ADPRS, SERPINB13, LRRC58, LGALS8, ID1, YWHAZ, RANGRF, GAR1, CDCA7, ZNF160, RABIF, ODF2L, MED14, POLR2K, TXNDC12, COIL, WWTR1, ALG6, MAK16, SPOUT1, KHDC4, RAB36, ELK4, APTX, LLPH, KATNA1, BORA, CENPF, NUP210, RBM12, TK1, PPP2R3A, HP1BP3, DENND2C, PPFIBP1, PSMC6, TTK, NUP37, PPP1R8, NCAPG2, EIF5, SRSF4, BARD1, PRMT5, COPS3, VAPA, BCAS2, FIRRM, RLIG1, FAM110C, AHCTF1, MIS12, TMEM185B, RCC2, GPD2, ZNF367, FBXO41, EXO5, IL12RB2, ARL6IP6, EPRS1, CELSR2, UBE2N, NEFH, CEP78, NKAP, CHEK1, ZNG1A, DONSON, ENO1, PRRC2C, DOLPP1, DBR1, PLEKHA8, POLA1, ZDHHC13, NUP88, NEIL3, ERI1, APLP1, ADGRF4, BRCA2, ZNF616, DNA2, GUCD1, KIF18B, GLS2, FBXO5, ACTR6, IPO9, SRSF7, NHSL1, NABP1, ZNF84, ZCWPW1, POLD1, FUS, DAZ3, HMGN5, KLHL6, AIRIM, DPY19L4, HSPA14, DCK, ZFYVE16, KATNB1, HMCES, ARF6, VPS29, RAB37, ZNF586, PSMC3IP, PELI1, SAPCD1, FAF1, PNN, PIMREG, UHMK1, ARL8B, LEMD3, PLRG1, DUS2, CLDND1, RAD21, SVIP, ATP2C1, DNAJC8, TOPORS, BRIP1, TFDP1, GINS1, SLAIN2, R3HCC1L, PHF14, HELLS, AFG2B, BRD7, DYRK1A, RABGAP1L, ARID4B, C12orf56, SLC16A1, PET117, PERP, IL17RB, USP2, DENND6A, ATP5IF1, PMS1, SDE2, GIPC2, CENPK, USP6NL, TAF15, PFKFB2, PSMG1, PHTF2, DHFR, AQR, TAGLN2, SMC4, RNPS1, CNBD1, PWWP2A, MCM6, B3GALT6, KIF11, NUP62, NMU, GLTP, NEXMIF, GID4, SCLT1, RFWD3, ZPR1, TMEM106C, ATP6V1B2, AGTPBP1, CEP295, BRCA1, NIP7, LPAR5, BUB1B, LIN9, RPS21, SLC6A2, EPPK1, TMEM38B, APEX2, ABHD3, CDCA3, CAP1, SRRT, CIT, TMEM45B, TASP1, CCNB1, TRIM74, UTP18, XPOT, SREK1IP1, SLMAP, PSIP1, RIT1, EFCAB11, SIKE1, HMGB3, MAPK8, DR1, YTHDF2

Column: OTT-6-447-S4.xml.xls-t-test_p-value_threshold_0_05-Unnamed_2
Caption: Health. The fold changes of genes that were upregulated in cancer are also reported (**Supplementary Table 4**)  The fold change of genes that were upregulated in cancer
Genes (1155): CEP135, TACC2, SH3KBP1, TECTA, HAUS2, ZNF397, DNASE1L2, YKT6, LAMB1, HSH2D, SNRPD1, CEP350, RNF114, HSPA4, SLC35G1, CYP39A1, CDCA2, LIN54, TXN, SKA3, RALGPS2, ORC5, ZNF799, E2F2, TPI1, CDKN3, GCM1, SEMA6D, TMTC3, SLC6A13, CENPL, SPINK6, P4HA2, AIF1L, GMNN, GPR22, CENPI, SLC10A2, SERF1A, FAF2, RAB6B, GSTCD, KPNA4, ARID4B, BUB1, PLAAT1, LHX2, ZNF398, SPINK13, FANCD2, MKRN1, DNAJB1, FITM2, CCNA2, STC2, ATP5MF, USP10, ARFGEF3, POM121, THAP6, CYP11A1, SERPINE3, FAM169A, UHRF1, NUDT21, FBXL17, TM9SF4, ENC1, KIF20B, CD63, ZNF432, RBM27, DCTN4, SPMIP5, RBM33, INPP5F, FNIP1, CLCN4, KCNH2, H2AZ1, SYP, STX1A, TPX2, NPM1, ZBTB26, UROS, RASSF8, ZNF302, NEK6, MVK, HNRNPDL, PCDHGC3, RNFT2, TPM4, RIMS2, RAB3A, PCLO, CD247, ALKBH6, BAIAP2L1, STOM, ANKRD7, MGA, VPS53, LYRM7, PIMREG, ZMAT2, ACOT7, SNX10, SH2D4B, GNL3L, ATAD3B, CAMLG, UQCRQ, POLR2F, DHFR, TNFRSF12A, ZNF484, CDK5, ZNF709, CLTB, SHROOM2, POLQ, OSBPL2, SEMA3F, TREM1, BMAL2, TSLIG3B, MACROH2A1, OGA, CKAP2, CANX, LIG1, CLOCK, ANGPTL6, UBFD1, TLL2, SPATA33, CLSPN, NR6A1, PSMD8, MACO1, RAPGEF2, CD320, TCEAL6, DHFR2, ACKR3, MTPN, MRPL4, MAPK6, RASGRF1, WEE1, TMEM161B, SLC25A2, INSIG1, PKM, EPC1, CDK19, RIOK2, RAB3C, BRI3BP, FAM221A, TDRD6, MARCHF6, SPC25, APOBEC3B, GPR180, TAS2R10, PDIK1L, MOV10L1, FBXL13, CLEC2D, ZNF136, PCSK6, CEP295, RAB4B, CFAP206, NEIL3, MYO9A, INSYN2A, FAM13A, MXRA5, TUBA3D, TMEM267, ZNF701, NCAPH, COG3, GTSE1, HYDIN, PKD2L2, POLN, CCNE1, ESCO2, ACAT2, SND1, DYNC1I1, HASPIN, SP4, SLC35E1, RLIG1, FOXM1, INA, ATP6V1F, ZNF92, CALU, MBLAC2, GABPB1, KIF3A, LAMP3, HRG, APLP2, MICB, MMP1, ERCC6L, ZFP62, ZNF223, LRR1, ADAMTS5, FNBP1L, AACS, NNT, SH2D1B, TOP2A, LSM4, NAV2, TFCP2, CTXN2, SKA1, ST7, IDO1, PPAT, PIAS1, CNOT4, GCK, PGM2L1, PSMA7, VN1R1, SPP1, IPMK, DTWD2, FEN1, CCDC91, RBBP5, FUT8, ZNF169, FLVCR1, EBP, BFSP2, MID1, DLL4, RYR2, AAGAB, PLA2G1B, UFD1, BRCA1, MYEF2, TMEM131L, CENPW, C5orf34, SLAIN2, RHOU, CASK, PRC1, NOP16, RAN, KIF11, LRP12, ATAD5, ZSCAN2, TRMU, NMU, FAM241B, GTF3C3, ASL, PSRC1, IGFBP3, DPY19L3, SLC38A9, RGS3, PGR, SFXN1, CKLF-CMTM1, NEU3, TANC2, ATP6V0A2, MOB3B, RMI1, MAN2A1, CCDC150, PET100, CEACAM6, NCAPG, RAD51AP1, CEP128, SHCBP1, CHD5, ESPL1, ZNF112, GGH, TXK, HDIP1, NOL4L, TROAP, ABRACL, GOLGA3, KLRF1, MED10, NETO2, SLC37A3, ABHD17C, SCAMP1, WDR62, SLC38A7, MUC5B, RUFY2, STC1, ZBTB2, CLDN14, IMMP1L, BRWD1, BICD1, KLHDC10, SAP30L, MTCL1, DDX20, IL17D, BUB1B, GMFB, NDUFA9, ZNF45, CYP51A1, DLL3, RAPGEF6, NPTX2, ZNF625, ITGB8, XYLT1, PDCD5, CDC7, ST18, CREB5, GAS2L3, TMC7, PRKAB2, MTBP, REST, ZNF280A, NDUFA7, HK1, CDCA3, SPATS2, PIP5K1A, PPIAL4A, OGDHL, TCHP, TEDC2, NR3C1, MECOM, TTF2, KIAA0232, CEP250, CYSLTR2, PCLAF, BARD1, SLC4A8, RABAC1, TNFAIP6, NUP205, HMGB3, POC1A, BIN1, CDKN2D, MRPS30, PTGES3, AGRN, ZNF273, RAB11FIP4, ODC1, RPS26, NCAPG2, FSTL4, EPB41L4B, ZNF20, WIZ, C1GALT1, GTF2H2C_2, CNR1, KLHL20, VDAC1, C1QTNF2, MNX1, MREG, TPTE, ZNF441, PSMC4, TUBA4A, PRL, SEZ6L2, CDH22, ZNF367, LARP4, ZNF879, ZNF57, SAG, ZDHHC23, PRIM1, HPRT1, ZFR, RGS12, HOXA11, MT-CO1, PBK, SLU7, KIF20A, AK4, DPP8, ATL1, H2AC16, LRP8, VSIG10L, ZNF443, FLT1, ASPM, TMEM132A, G6PC1, CSH1, DIAPH3, RPL26L1, PGGT1B, TMEM132B, ING3, SKA2, RFLNB, SERPINC1, RIMKLA, GAPDH, SPRR2D, CMYA5, ZWILCH, CNOT6, SDCBP2, SOX11, OSBPL6, SENP1, ZNF678, BORA, RMI2, TLCD3A, SLFN13, RRM2, APC, AURKB, IL36G, DDIT4L, SSBP2, PARPBP, AKAP6, APMAP, HYLS1, MSL3, HROB, KLHL35, NAPB, ZNF280C, SMIM7, FAM217B, RPP25, SMAD3, OLIG1, LAMB4, MCM10, BNIP3, DAAM1, KCNK1, PFKP, FAM32A, BUD23, TEC, FANCB, VKORC1, TICRR, PRELID1, SPAG5, SPRR2G, DNAJB14, DYNLL1, ZNF180, SLC35B4, KIF18B, PIP4K2C, ZDHHC20, ST8SIA2, FANCI, COG5, B3GNT9, GFM2, GALNT18, TMBIM6, CDC20, QTRT2, GARIN1B, NOM1, CBLN1, ACTR3B, EPM2A, ARL2BP, TAF7L, POC5, LINS1, DHRS13, FATE1, CAPN15, CD82, GZMB, PGRMC1, DIAPH1, RIMOC1, SPAG1, GUCY2F, PDE8B, XPO4, TMEM147, WDR36, ALDOA, SCAND3, ZNF442, CENPN, CDCA5, TOMM34, MKI67, MAP1A, ZNF350, NEK3, PHAX, SLC7A11, ASF1B, UBL5, MFAP3L, WDFY3, TIMELESS, SLC7A9, DENND4A, ABTB3, SMARCA4, SKP2, CHFR, FOLH1, KIR2DS4, GINS4, SSBP1, ELAVL3, TMEM9, RAD51, KCNRG, TUBA1B, HOXD10, PHYHIPL, ZNF746, MAML1, SPDYE5, LIPG, STIL, GOLGA6A, ZBTB39, PHEX, GGT7, MED26, UBLCP1, TAGLN2, ATP12A, HSD17B3, PPFIA4, ROR1, ARL14, NUP62, DDA1, DNMT1, CDC42SE2, RNF183, EZH2, PLXNA2, NIM1K, GSDME, ISG20, EPHA10, ANKRD27, MTFR2, PLEKHG4, SLC35B1, MARCHF10, CYP24A1, KIFC1, NDUFS4, ARHGAP5, KIF15, LIN9, HMGB2, SCML1, LETM2, ADAMTS7, KCNMA1, ASPHD2, WDHD1, UBE2S, SMYD2, ZNF564, TCF19, REG1B, COG8, CRCP, HMMR, LRRC9, TIPE3, CHPF2, IQCH, TAF7, KIF23, SLC5A11, SEC61G, ZBTB33, CALB1, AARSD1, SQLE, SRFBP1, PSMC3IP, ASPHD1, SPDYE1, UTP23, KLHL42, MSX2, BLM, HSPA1A, GAD1, SPC24, IL1R2, ERAP2, GRIP1, BCL2A1, STK4, ANGPT2, KNSTRN, LMNB1, SYT7, TIMM29, TUBA1A, SLC30A5, RASGRP1, SATB2, XIAP, CCP110, TMCO2, TTK, DGKI, POLE, HENMT1, NUF2, XPOT, HERC2, KIF14, KNL1, AP3B1, ANKEF1, SUB1, PWWP2A, APOBEC3F, RAP1GDS1, CEP89, SGO2, HJURP, ZNF561, POP4, HSD17B2, SMURF1, HSPB8, STRN3, SMC1A, ZNF587, ZNF287, TMEM74B, FBXO16, CEP97, CCNE2, COX19, SERPINE2, AQP8, CKS2, GPX8, KIR2DS2, GPSM2, CASP2, RABL6, PSG8, ANP32A, ARID3B, CENPH, PLEKHH2, LSM14A, GPRIN1, ARL4A, HIVEP1, SYCE2, CEP152, FAAP24, DDIT3, TXNL1, DNAJC1, TYMS, PPIA, PRPS1, ZKSCAN2, CEACAM7, ZNF507, ADAMTS9, FIGNL1, FBXL5, POLE2, ORC6, TOMM40, RPL36A, KIF2C, BRIP1, DAGLA, RBMX, ABL2, ZKSCAN5, ILF3, SENP5, DNAH5, DUSP8, RNF44, PDRG1, GEN1, VKORC1L1, UBE2H, CENPE, PTTG1, CHEK1, LGSN, YIPF6, TUBA1C, TK1, HOXB13, CENPK, PDP2, ASB7, KIF4A, SEMA7A, HELLS, ERO1A, KGD4, B4GALNT1, ICAM5, ZNF823, CDCA8, MAP7D2, NANP, DYRK2, SULT4A1, PYROXD1, MYBL1, FBXW11, PCDHB10, TMED3, CDC14A, RIBC2, PTTG2, ZWINT, FAABTP, CCNB1, SP100, SLC6A17, PLCE1, METTL14, ZNF346, PHACTR1, RFWD3, CAMTA1, GARIN2, C20orf202, KATNBL1, SLC6A2, ELOVL3, EMC10, RAE1, NANS, COPS6, CFAP161, MND1, MPZL1, JPH1, NCOA6, CIP2A, DCP2, ZNF557, SAE1, B3GNT4, KCNJ2, KIAA0319, KDM3B, CUL1, RAD54L, POP7, DLC1, CDC23, BCAS4, MAGOHB, TAX1BP1, GINS3, ERBB3, NEK2, RAB3GAP2, HAPLN1, C9orf40, COA1, TMPO, GALNT10, TES, IFT56, PTBP3, ZIK1, ZFP1, HOXA9, ARHGAP11A, TAS2R13, ROPN1, FANCA, ZNF35, CDK7, CENPU, TTC9, SPACA1, VPS50, GINS1, ATXN2, SMS, SLC26A6, KHNYN, LGALS1, TRIP13, KMT5A, ACSS1, LNPK, BIRC5, KRIT1, KIF22, MARVELD3, GTPBP10, KIF24, SPPL3, MAGI1, NOC2L, PLK1, SPIN4, ANKRD30BL, BCAR1, RASAL2, FBXL12, ECT2, AP1S1, AUNIP, DCLRE1A, RBAK, MRPS12, GPR143, SULF2, BTRC, STMN1, MSH4, SLC12A5, UBA6, PLK4, C2orf72, NDC80, CDT1, MCCC2, CENPM, DBF4, RFC4, MMRN1, KDELR2, MCM6, MARCHF11, PRDX6, CHERP, NXT1, PHF19, PVALB, SGO1, ZNF473, RACGAP1, TRIM59, INTS7, TMEM100, AKAP8, ZNF235, NLN, CAPS2, CHAF1B, SLCO4A1, EP400, CDC45, TRIM36, PPM1A, RDM1, SLC6A12, RIMBP3, PKMYT1, SERF1B, RNASEH2A, SH3RF1, ZNF81, DDIAS, YWHAG, STAG3, MCM5, STARD4, DHX34, LSM5, ATP9A, MAP4K5, TNNT1, GARRE1, PAXIP1, GAPVD1, EID2B, DPP9, TMEM270, XRCC2, RBL1, CCNO, UBE2C, FUS, SLC25A15, UBE2T, STPG4, DEPDC1B, LYPD1, PPFIA3, ZNF490, FAM53C, ZNF766, CD59, CDC6, PSMA4, CSRNP2, CDH11, SFTPD, CCNF, SLC7A14, E2F8, CHM, TIGIT, MASTL, BRME1, PLG, TRIO, POLK, LNPEP, SACK1D, UBE2K, CDK1, ZNF599, PUS1, SLC9B2, FDFT1, CUZD1, ZNF627, DNAJB6, CCSAP, VRK1, IGFL2, ZGRF1, SKIC3, PDK3, SLC8A2, LPCAT2, TMOD3, ZNF77, EGLN3, MTX3, MTERF1, PCNA, GRPEL2, ZSCAN12, ZNF114, HMGCS1, NCR1, HOXA13, DNM1L, SLC16A14, SAMD4B, ZNF230, E2F7, SAPCD2, PLEKHA1, NIN, DTL, PLOD3, OAZ1, HSD17B12, TBC1D30, ESM1, KLHL18, ZNF234, SNRPD2, PFKM, PLAC1, ZNF562, UBC, TRAIP, DGKE, RHOXF2, ZNF197, PANK3, KIF18A, BDP1, EPS8L1, NDUFA11, VWF, RAB3B, CEACAM1, PPP5C, MYLK2, DOCK5, ERBIN, MAPDA, SAXO2, RCN2, CDCA4, CKAP2L, AGGF1, NUB1, GPR85, GINS2, ZNF555, ABLIM3, ZNF17, USP27X, LMBRD2, FRY, PDE4B, DLGAP5, CMC2, HAUS5, RAB9B, TNFRSF9, CCNB2, IL13, MMS22L, ZNF404, CEACAM3, JAKMIP2, SF3B3, GATAD2B, ZBTB24, TENT4B, RAD54B, PRRC1, C12orf76, IREB2, EXO1, XKR6, SLC30A10, CEBPG, TDRD5, SPDL1, TEX13A, CHRNA5, SPARC, MAD2L1, PCDHGB6, GPI, PGK1, CDCA7, PRPS1L1, BRCA2, IL22RA1, SIPA1L3, AIFM2, BEX1, SLC9A6, COL4A5, FAM111B, ZNF565, CAST, G2E3, MT3, CC2D1A, CSNK2A1, CACNA2D1, CDC25C, CXCL17, SEC24D, LMAN2, SLCO5A1, RTN4R, KCNG1, PMS2, HAO1, BUB3, ANLN, RAB5IF, SDC1, SRPK2, MELK, PRXL2A, MACIR, TWIST1, ZBED8, WDR76, ZNF281, FKBP14, ATF7IP, CENPA, CTSV, TMEFF1, MEGF10, CENPP, TAS2R19, CCDC148, CRYBG2, UBE2QL1, PHTF2, OVOL2, FANCM, PMCH, GTF2I, CASP3, WASL, SCYL2, MRPL34, DNA2, PNLIPRP2, SLF1, EPG5, ABCD3, LCOR, C1QTNF3, ZNF75D, ZMAT4, RNF113A, LMO7, KIAA1191, NEMP1, TNPO1, CENPF, AURKA, RO60, CEP55, MTFP1, PRDX2, MICA, ZMYND8, PBDC1, DYNC2H1
